Source: Rummagene, which extracts columns of genes from supplementary tables. Genes are given as human symbols even where the study used another organism, and not in the table's order.

Genes (11): PMEL, CD24, MUC1, ROBO1, CD276, MET, NCR3LG1, CD44, KDR, CLDN6, ERBB2
Column: cells-12-02750.nxml--Target
Caption: Importantly, multiple pre-clinical studies assess antigen targets that could be clinically relevant to melanoma (**Table 1**)  Current pre-clinical and clinical CAR-NK cell studies relevant to melanoma5T4B7-H3B7-H6CD24CD276CD44CLDN6c-MetEGFR/EGFRvIII-EpCAMGD2gp100HER2MesothelinMUC1NKG2DLRecruitingROBO1VEGFR2

Paper: PMC10706172
